Paper: PMC11335236
Source: Rummagene, which extracts columns of genes from supplementary tables. Genes are given as human symbols even where the study used another organism, and not in the table's order.

Column: 18_2024_5354_MOESM1_ESM.xlsx-Sheet1-Unnamed_1
Genes (9): BAX, BCL2, GAPDH, HAVCR1, HEPH, IL6, ISL1, LCN2, NLRP3
